Paper: PMC4247627
Source: Rummagene, which extracts columns of genes from supplementary tables. Genes are given as human symbols even where the study used another organism, and not in the table's order.

Column: 12014_2014_Article_82.nxml--Symbol
Caption: We identified **2**  Differential protein expressions in STBM isolated from patients with PE (n = 3) versus that from pregnant controls (n = 6)ANXA2ANXA4HST1HiEHST1H1BITGAVITGB 1GAPDHHSPBHSPA8YWHAEACTBARF 1ACTN 1CD59EFHD1EZRHSPA 5BASP1EN01PKMTKTTUBA 1CTUBB4BTUBB
Genes (15): ACTB, ANXA2, ANXA4, BASP1, CD59, EFHD1, EZR, GAPDH, HSPA8, ITGAV, PKM, TKT, TUBB, TUBB4B, YWHAE
